Paper: PMC9217975 (part 2 of 2)
Source: Rummagene, which extracts columns of genes from supplementary tables. Genes are given as human symbols even where the study used another organism, and not in the table's order.

Column: 41419_2022_5003_MOESM20_ESM.xlsx-common_in_CV_PA-Unnamed_2; 41419_2022_5003_MOESM20_ESM.xlsx-common_in_CV_PA-Unnamed_9; 41419_2022_5003_MOESM20_ESM.xlsx-common_in_CV_PA-Unnamed_16
Caption: Supplementary Data 9
Genes (94): ACTG1, ATP5F1C, BCLAF1, DDX17, DDX21, DDX3X, DDX5, DHRS2, DHX9, FBL, FUS, H4C1, HNRNPA1, HNRNPA2B1, HNRNPA3, HNRNPAB, HNRNPC, HNRNPD, HNRNPDL, HNRNPH1, HNRNPH3, HNRNPM, HNRNPR, HNRNPU, HNRNPUL1, HSPA5, HSPA9, IGF2BP1, ILF2, ILF3, KRT1, KRT18, MACROH2A1, MATR3, MYH10, MYH9, MYL12A, MYO1C, NOP56, NPM1, NUCLEOLIN, PTBP1, RALY, RBMX, RPL10A, RPL12, RPL13, RPL15, RPL17, RPL18, RPL18A, RPL21, RPL23A, RPL27, RPL3, RPL34, RPL35, RPL4, RPL5, RPL6, RPL7, RPL7A, RPL8, RPL9, RPLP0, RPS11, RPS13, RPS14, RPS15A, RPS16, RPS18, RPS19, RPS2, RPS25, RPS3, RPS3A, RPS4X, RPS6, RPS7, RPS8, RPS9, RPSA, RRBP1, RSL1D1, SFPQ, SPTAN1, SPTBN1, SRSF1, SRSF3, SRSF6, TOP1, TUBA1B, TUBB, XRCC6

Column: 41419_2022_5003_MOESM20_ESM.xlsx-CONTROL-Unnamed_2
Caption: Supplementary Data 9
Genes (294): AATF, ABCC1, ABCD3, ABCF1, ACTBL2, ACTR2, ADAR, ADGRE1, ALDH1A1, ALDOA, ALYREF, ANKRD62, ANPEP, AP2A1, ARFGAP2, ASH1L, ATP5F1A, ATP5MF, ATXN2L, BANF1, BEND3, BLTP3A, BRD2, BUB3, BYSL, C11orf98, C1QBP, CABIN1, CALU, CAPZA1, CBX3, CCDC142, CCDC166, CD101, CDC5L, CDKN2C, CELSR1, CENATAC, CFAP53, CFL1, CIART, CIRBP, CKAP4, CLINT1, CLTA, COIL, COPA, COPE, CPNE1, CPSF7, CTNNBL1, DBN1, DCDC1, DDX1, DDX18, DDX47, DDX50, DDX56, DHX15, DHX30, DKC1, DNAH3, DNAI3, DNAJC10, DNTTIP2, DPM1, EBNA1BP2, ECM2, EEF1D, EEF1E1, EEF1G, EEF2, EIF2AK2, EIF2B4, EIF2S1, EIF5B, EIF6, ENO1, ERP29, EWSR1, EXOSC2, EXOSC4, EXOSC9, FARSB, FASN, FAU, FFAR2, FLOT1, FMO1, FTSJ3, FUBP3, FXR1, G3BP1, G3BP2, GEMIN5, GNL2, GNL3, GSDME, GSTM5, GTPBP1, H1-5, HLA-A, HMGB2, HNRNPA0, HNRNPH2, HNRNPK, HS2ST1, HSP90AB1, HSP90B1, HSPB1, HSPE1, IDH1, IGF2BP2, IGF2BP3, IMP3, ISG20L2, KARS1, KHDRBS1, KHSRP, KIF15, KIF2A, KIN, KRT5, LACTB, LAD1, LARP1, LIG3, LIMA1, LMNA, LMO7, LRPPRC, LRRC47, LRRD1, LRRN4, LSG1, LUC7L2, LYAR, MAGT1, MOGS, MOV10, MRPL11, MRPL19, MRPS17, MRPS22, MRPS27, MRPS34, MRPS7, MTREX, MYEF2, MYL9, MYO15A, MYO5B, NCBP1, NGDN, NIFK, NIP7, NOB1, NOC4L, NOL6, NONO, NOP16, NOP2, NPM3, NUDT16L1, NUDT21, P4HB, PABPC4, PABPN1, PARP1, PARP14, PCBP2, PGK1, PHB1, PLEC, PNO1, POLDIP3, PRDX2, PRKDC, PRKRA, PRP4K, PRPF19, PRPF40A, PRPF6, PSME3, PSPC1, RACK1, RAN, RBM12B, RBM17, RBM25, RBM28, RBM3, RBM8A, RCC1, RCC2, RFC1, RFC2, RFC5, RPF2, RPL10, RPL11, RPL19, RPL22, RPL23, RPL24, RPL27A, RPL28, RPL30, RPL31, RPL35A, RPL36, RPLP2, RPP30, RPS12, RPS15, RPS17, RPS20, RPS21, RPS23, RPS24, RPS27L, RPS28, RPS5, RRP1, RRP12, RRP1B, RRP9, RRS1, RTCB, RTRAF, SCD, SCEL, SERBP1, SERPINA1, SF3B1, SF3B4, SF3B6, SKIC3, SKP1, SMCHD1, SMIM17, SND1, SNRNP40, SNRNP70, SNRPA1, SNRPD1, SNRPD2, SNRPD3, SNW1, SPATS2L, SRP14, SRP72, SRPK1, SRSF5, SRSF9, SS18L1, SSBP1, STRAP, STRN, SUB1, SYCE1L, TBL2, TFG, TGM2, THOC2, THOC6, TIA1, TINAG, TJP2, TMCO1, TMUB2, TNIK, TOP2A, TPM4, TRA2B, TRIM25, TRMT112, TSC1, TUBB3, TXNDC5, U2AF2, U2SURP, UBTF, UGDH, UPF1, UQCRC2, UTP18, UTP3, UTS2, VASH2, WBP11, WDR3, YWHAE, ZMIZ1

Column: 41419_2022_5003_MOESM20_ESM.xlsx-CONTROL-Unnamed_12
Caption: Supplementary Data 9
Genes (268): ABCF1, ADGRE1, AHCTF1, AIFM1, AIMP2, AKR1D1, ALDH18A1, ALDH2, ALDOA, ANXA5, AP2A1, APEX1, ARF4, ASPH, ATP5F1B, ATP5PO, ATXN2L, BAZ1A, BRD2, BRIX1, BYSL, C1orf141, CABIN1, CAPRIN1, CCDC124, CCT3, CDC5L, CDKN2C, CEBPZ, CELF4, CENPV, CFH, CFTR, CLTA, CLTC, CNP, COPA, COPE, CRNKL1, CTSF, DAP3, DARS1, DBN1, DDX1, DDX23, DDX3Y, DDX47, DDX52, DDX56, DEFB135, DHX15, DHX30, DMXL2, DNA2, DRC4, DRG1, DSP, DUS3L, DUSP19, DUSP26, EEF1B2, EEF1D, EEF1G, EFHD2, EIF2AK2, EIF5, EIF5A, EIF5B, ELAVL1, ERP29, EWSR1, EXOSC7, FARSA, FASN, FTSJ3, FXR1, G3BP1, G3BP2, GAR1, GNL3, GOLGB1, GRN, GRWD1, H1-10, H1-5, HEATR1, HLA-C, HMGB2, HNRNPF, HNRNPH2, HSP90AA1, HSP90B1, HSPE1, IARS1, IDH1, IGF2BP2, IGF2BP3, IMPDH2, KARS1, KHDRBS1, KHSRP, KIRREL2, KRT5, KRT82, LARP1, LASP1, LDHA, LETM1, LGALS3BP, LIMA1, LMNA, LMO7, LRPPRC, LRRC47, LRRC59, LYAR, MAFG, MAGOHB, MAP2K7, MAP4, MCM3, METAP2, MMD2, MOV10, MRPL11, MRPL38, MRPL54, MRPS22, MRPS23, MRPS34, MRPS9, MRTO4, MTDH, MVP, MYL9, MYO1B, MYO1D, MYO5B, NACA, NARS1, NAT10, NIFK, NKRF, NOB1, NOL6, NOL7, NONO, NOP16, NPM3, NSRP1, NUDT16L1, NUDT21, NUGGC, NUMB, P4HA3, P4HB, PABPC4, PAICS, PARK7, PCNA, PDCD11, PDIA3, PGAM5, PHB2, PHGDH, PLEC, PNN, PNO1, PPIA, PRDX2, PRDX6, PRP4K, PRPF38B, PRPF40A, PRPF6, PRPF8, PUM3, RARS1, RBM14, RBM28, RBM3, RCC1, RCC2, RFC1, RGS14, RMC1, RMP64, RNASEH2C, RND3, RPF2, RPL14, RPL31, RPS17, RPS4Y2, RRP12, RRP15, RRP1B, RRP8, RSL24D1, RTCB, RTTN, RUVBL1, SAP18, SEC24C, SERBP1, SERPINB13, SESTD1, SF3A1, SLC25A1, SLC25A11, SLC25A3, SLC25A48, SMARCAL1, SMC2, SND1, SNRNP70, SNRPD1, SNRPD2, SNU13, SNW1, SON, SOX6, SPTBN4, SRP72, SRPK1, SRRM2, SRSF4, SRSF5, SRSF9, SS18L1, SSBP1, SSRP1, SUB1, TARDBP, TCOF1, TFAM, TFB1M, TFG, THOC2, THOC3, THOC6, THRAP3, TIAL1, TJP2, TMOD3, TPM4, TRA2A, TRIM25, TRIP12, TSPAN10, TTLL2, TXN, U2AF2, UGDH, UPF1, USP39, UTP14A, UTP15, UTS2, VIL1, WDR45B, WDR74, XRCC1, XRCC5, YTHDF2, YWHAZ, ZFP37, ZNF512

Column: 41419_2022_5003_MOESM20_ESM.xlsx-CONTROL-Unnamed_21
Caption: Supplementary Data 9
Genes (221): A1CF, AATF, ABCF1, ACIN1, ACTB, ACTN4, ADAR, ADORA2B, AHCY, AIFM1, AKR1D1, AMPD3, AP2A1, AP2A2, ARPP21, ATAD3B, C11orf98, C8B, CAPRIN1, CCT2, CDC5L, CEP120, CERS1, CHMP5, CKAP4, CLINT1, CLTC, COPA, COPE, CTNNBL1, CUL5, DAZAP1, DBN1, DDX3Y, DES, DGKH, DHX15, DHX30, DNAJA3, DNAJC9, EBNA1BP2, EEF1D, EEF1E1, EEF1G, EEF2, EFHD2, EIF2S2, EIF4A3, EIF5B, EIF6, ENO1, EPRS1, EPS8L3, ERH, ESF1, EXOSC3, FAM184B, FASN, FBXO32, G3BP1, G3BP2, GAPDH, GLT8D2, GOLGA2, GRN, GRWD1, GTPBP1, HMGB2, HNRNPF, HNRNPUL2, HOMER2, HOOK3, IDH1, IGDCC3, IGF2BP2, IGF2BP3, IK, IMPDH2, KARS1, KHDRBS1, KLHL35, KPNA2, LACTB, LARP1, LDHA, LGALS3BP, LIMA1, LRRC47, LRRC59, LUC7L2, LUC7L3, MACF1, MAP2K7, MAP4, MCM3, MOGS, MPO, MRPL11, MRPL3, MRPS2, MRPS27, MRTO4, MVP, MYL9, MYO1D, MYO5B, NAA16, NACA, NAT10, NCOA5, NEURL4, NOB1, NOC2L, NONO, NOP14, NOP58, NQO1, NUFIP2, OLA1, PA2G4, PABPC1, PABPC4, PABPN1, PARK7, PCM1, PDCD11, PDE6A, PDIA6, PEBP1, PEG10, PELP1, PIP4P1, PITRM1, PKM, PNO1, PRDX2, PRF1, PRP4K, PRPF19, PRPF6, PRPF8, PSPC1, PUM3, RARS1, RBM15, RBM25, RBM28, RBM39, RBM8A, RCC2, RCL1, RFC1, RNASEH2C, RNF112, RPL22, RPL29, RPL7L1, RPS15, RPS17, RPS23, RPS24, RPS27, RPS4Y2, RRP12, RRP1B, RRP7A, RRS1, RTCB, RTRAF, SERBP1, SF3A1, SF3B1, SF3B2, SF3B4, SLC25A1, SMC1B, SND1, SNRNP200, SNRNP40, SPATS2L, SRP68, SRPK1, SRRM2, SRSF10, SRSF5, SSB, SSBP1, SSRP1, STAU1, STON2, TARDBP, TBL3, THOC2, THY1, TIAL1, TJP2, TLK1, TMOD3, TPM3, TRIM25, TRIP12, TRPC7, TUBB4B, TXN, TXNDC5, U2AF2, UNC5A, UPF1, UTS2, WDR43, WDR74, XRN2, YARS2, ZCCHC3, ZNF207, ZNF326, ZNF45, ZNF512, ZNF521, ZNF526, ZNF804B

Column: 41419_2022_5003_MOESM20_ESM.xlsx-PA_TREATED-Unnamed_2
Caption: Supplementary Data 9
Genes (195): ACTB, ACTN4, ADGRB3, ADH7, AFP, AHCY, AIFM1, AKR1D1, ARF4, ARPC3, ARPC4, ASAP1, ATP5PO, BOP1, CANX, CAPZB, CC2D1A, CDC40, CEBPZ, CELF4, CENPV, CEP120, CFAP45, CHMP5, CHUK, CLCN5, CNP, COX19, CST5, DAPK1, DARS1, DAZAP1, DBX2, DCAF13, DCDC1, DDX54, DEUP1, DLST, DNAJC9, DNALI1, DPYSL5, DSP, DUXA, DYNC2I2, EEF1B2, EFHD2, EPHA4, ERCC3, ERH, EXOSC10, FAM184B, FAM24B, FBLL1, FBXO32, FDFT1, FMR1, FN1, FOXK1, GAPDH, GAR1, GBA3, GDF15, GIGYF2, GRM4, GTF3C1, GTPBP4, GXYLT2, H1-0, H2AC21, HADHA, HADHB, HEATR1, HIP1, HMGA1, HNRNPUL2, HOOK3, HP1BP3, HSPA1L, HSPA8, HSPD1, IK, IMP4, INTS7, IQGAP1, KRR1, LCT, LDHA, LGALS3BP, LRRC59, LRRC74A, MAGOHB, MAP2K7, MPHOSPH10, MRPS23, MRTO4, MTDH, MTIF3, MYBBP1A, MYH11, MYL4, MYO1D, NARS1, NAT10, OAT, OGDH, OGN, PAH, PARK7, PDCD11, PDHA1, PDHB, PDIA3, PDIA4, PDIA6, PELP1, PES1, PGAM5, PHB2, PHGDH, PITRM1, PLXNA2, PNN, POLR1A, PPIA, PRDX6, PRPF8, PUM3, RAB10, RALBP1, RBM15, RCL1, RFWD3, RIN3, RNASEH2C, RNPS1, RPL14, RPL29, RPL32, RPLP1, RPS10, RRP8, RTTN, SEC23B, SEMA3B, SEMA6A, SESTD1, SF3A1, SF3B2, SHMT2, SHOC2, SLC25A1, SLC25A3, SMARCA5, SNCA, SNRNP200, SON, SPAG1, SPAST, SPECC1, SPEF2, SRP9, SRRM1, SRSF10, SRSF7, SSR1, SSRP1, STON2, STX7, SYF2, TAB1, TARDBP, TCAF2, TFB1M, TMOD3, TRA2A, TRIM37, TRIM66, TSLIG3A, TSPAN10, TSPOAP1, TSPYL6, TTN, TUBB4B, TUFM, TXN, UBXN2B, UTP15, UTP20, VDAC1, VRK1, WDR12, WDR90, XRCC1, ZNF326, ZNF865

Column: 41419_2022_5003_MOESM20_ESM.xlsx-PA_TREATED-Unnamed_11
Caption: Supplementary Data 9
Genes (165): A1CF, AATF, ACTB, ADAR, ADH7, ADORA2B, AHCY, ALYREF, ANKRD6, APCDD1L, ATAD3B, ATP1A2, BANF1, BLTP3A, BUB3, CAMK2A, CBX3, CCDC141, CCDC40, CCL28, CCR6, CHUK, CKAP4, CLIP2, CNOT1, CTNNBL1, DAZAP1, DCDC1, DDX18, DKC1, DLST, DNAAF11, DNAH1, DNTTIP1, DNTTIP2, DYNC2I2, EBNA1BP2, EEF1E1, EFTUD2, EIF2S2, EIF4A1, EIF6, EMG1, ENO1, EPPK1, EXOSC10, EXOSC4, FAM9B, FAU, FN1, FSAF1, GDF15, GID8, GLRX, GNL2, H1-4, HADHA, HADHB, HMGA1, HNRNPL, HNRNPUL2, HOOK3, HPS5, ICAM5, IK, KRT78, KRT79, LCT, MACROH2A2, MAK16, MAP10, MBTPS2, MIB1, MPHOSPH10, MPO, MRPS17, MRPS27, MRPS7, MTREX, MYBBP1A, MYH14, MYL6, MYO5C, NFS1, NGDN, NIP7, NOC4L, NOLC1, NOP2, NT5E, NUB1, OCA2, OGN, PABPN1, PDIA5, PDZD4, PEBP1, PELP1, PES1, PITRM1, PPIB, PRDX1, PRKRA, PTCD3, RACK1, RAN, RBM25, RCL1, RNF17, RNPS1, RPL23, RPL29, RPL30, RPL32, RPL36, RPL37A, RPL38, RPL3L, RPL7L1, RPLP1, RPN1, RPS15, RPS21, RPS23, RRAD, RRP1, RRP7A, RRS1, RTRAF, SETD1A, SF3B1, SF3B2, SNRNP200, SNRPA1, SNRPD3, SNRPF, SPATA31D1, SPATS2L, SQSTM1, SRP14, SRP9, SRRM1, STON2, SUPT16H, SYNCRIP, TAF15, TBL2, TCEA3, TIA1, TRPC7, TSC1, TSPOAP1, TSR1, TTN, TUBB3, TXNDC11, TXNDC5, UBLCP1, UBXN2B, UTP18, UTP20, VHL, ZCCHC3, ZMIZ1, ZNF518B

Column: 41419_2022_5003_MOESM20_ESM.xlsx-PA_TREATED-Unnamed_20
Caption: Supplementary Data 9
Genes (168): ADH7, AIMP2, ALDH1A1, ALDH1B1, ALDH2, ALDOA, ALYREF, ARPC4, ATP5F1B, ATP5PO, BCAS2, BMP5, BOP1, BUB3, C1orf146, CABIN1, CANX, CARMIL1, CCDC136, CCDC40, CCDC86, CD40LG, CDC42EP3, CDH2, CEBPZ, CIART, CNP, COX20, CP, CPSF6, CRKL, CST5, CTSF, CUL2, DCDC1, DDX1, DDX27, DDX47, DKC1, DLST, EFTUD2, EIF2AK2, EIF2AK4, EIF2S1, EMG1, EML5, EPAS1, FARSA, FAU, FLII, FN1, FTSJ3, GAR1, GNL2, GSTM5, GTF3C1, GTPBP4, H1-10, H1-2, H1-5, HADHB, HNRNPH2, HPS5, HS2ST1, HSP90B1, HSPE1, IARS1, IMP3, IMP4, KCNG2, KEL, KIF9, KLHL38, KRT5, LMNA, LMO7, LRPPRC, LYAR, MAGOHB, MEAF6, MMP24, MPHOSPH10, MRPS22, MRPS23, MRPS34, MTUS2, MYLK3, MYO18A, NDUFAF6, NIFK, NOC4L, NOLC1, NOP16, NOP2, OCA2, OGDH, OGN, OPTC, PARP1, PDIA3, PDIA4, PDIA5, PES1, PGAM5, PHGDH, PLEC, POLD1, PPIA, PPIG, PPP2R3A, PRPF38B, PRPF40A, PRSS1, RACK1, RAN, RBM3, RBM34, RFC4, RNPS1, RPF2, RPL14, RPL23, RPL31, RPL36, RPL38, RPLP1, RPS12, RPS28, RRP8, RTTN, SDC4, SGO2, SLC12A7, SNRNP70, SNRPA1, SNRPD1, SNRPD2, SNRPD3, SNRPE, SNU13, SON, SRP72, SRSF7, SUB1, SUPT16H, SYNCRIP, TCAF2, TFB1M, TFG, TMC7, TNIK, TPM4, TRA2A, TSPAN10, TSPOAP1, TTN, TUFM, UBXN2B, UTP15, UTP18, UTP3, VDAC1, WDR3, WNK3, XRCC3, ZFP37, ZMIZ1, ZNF177

Column: 41419_2022_5003_MOESM18_ESM.xlsx-0h-Literature_Based_Kinase-Substrate_Library_with_Phosphosites
Caption: each time point highlighted a dynamic regulation of phosphorylation and kinase action (Supplementary Data **7**)  Supplementary Data 7
Genes (20): AKT1, CDK1, CDK2, CSNK1A1, CSNK1E, CSNK2A1, DAPK3, EGFR, LCK, MAPK10, MAPK14, MAPK3, MAPK8, MAPK9, MARK1, PKN1, PRKACB, PRKCA, ROCK1, RPS6KA3

Column: 41419_2022_5003_MOESM18_ESM.xlsx-6h-Literature_Based_Kinase-Substrate_Library_with_Phosphosites
Caption: each time point highlighted a dynamic regulation of phosphorylation and kinase action (Supplementary Data **7**)  Supplementary Data 7
Genes (20): AKT1, CDK1, CDK2, CHUK, EIF2AK2, FER, GSK3A, GSK3B, IKBKB, IKBKE, MAP2K1, MAP3K14, MAPK1, MAPK10, MAPK14, MAPK3, MAPK9, RPS6KA1, RPS6KA3, SGK1

Column: 41419_2022_5003_MOESM18_ESM.xlsx-12h-Literature_Based_Kinase-Substrate_Library_with_Phosphosites
Caption: each time point highlighted a dynamic regulation of phosphorylation and kinase action (Supplementary Data **7**)  Supplementary Data 7
Genes (20): AKT1, BRAF, CDK1, CDK2, CSNK2A1, CSNK2A2, GSK3B, MAPK10, MAPK11, MAPK14, MAPK3, MAPK8, MAPK9, PAK1, PRKACA, PRKCA, PRKCB, RPS6KA1, RPS6KA2, RPS6KA3

Column: 41419_2022_5003_MOESM18_ESM.xlsx-18h-Literature_Based_Kinase-Substrate_Library_with_Phosphosites
Caption: each time point highlighted a dynamic regulation of phosphorylation and kinase action (Supplementary Data **7**)  Supplementary Data 7
Genes (20): AURKB, BRAF, CAMK2A, CDK2, CSNK1E, DAPK1, DAPK3, FER, GSK3B, MAP2K1, MAPK3, MAPK8, MAPK9, PAK1, PAK2, ROCK1, RPS6KA1, RPS6KA2, RPS6KA3, TNIK

Column: 41419_2022_5003_MOESM18_ESM.xlsx-24h-Literature_Based_Kinase-Substrate_Library_with_Phosphosites
Caption: each time point highlighted a dynamic regulation of phosphorylation and kinase action (Supplementary Data **7**)  Supplementary Data 7
Genes (20): ATM, CDK1, CHUK, CSNK1E, CSNK2A1, CSNK2A2, EIF2AK2, FYN, IKBKB, IKBKE, LCK, MAP3K14, MAPK3, MAPK9, PRKCD, PRKDC, RPS6KA1, SRC, TBK1, TRPM7
